Paper: PMC10104878 (part 71 of 99)
Source: Rummagene, which extracts columns of genes from supplementary tables. Genes are given as human symbols even where the study used another organism, and not in the table's order.

Column: 41419_2023_5788_MOESM3_ESM.txt--Unnamed_474
Caption: on five independent GBM expression datasets for all the human TFs [33] (Supplementary Table **S2**)  Supplementary Table S2
Genes (222): ROS1 SLC5A5 CDK17 DNAAF1 FZD7 HMGCS2 TAS2R4 CSE1L CDK6 ZNF696 KCNH4 RNF121 GRK6 FOXD3 ZNF502 PREX2 KCNB1 YLPM1 SCFD1 PARD6A MUC5AC ART5 RSRC2 SLC15A3 CAPZA1 IP6K3 ASCC3 ERN2 CALHM6 MTHFD2 TRADD ELL MSANTD2 TP73 TCL1A UBE3D TJAP1 GATA2 CEP70 SMURF1 CANT1 FOXR1 DIP2C ADAMTSL5 SNRPN OPALIN EXOSC3 EFNA2 SNX7 EHMT2 UTF1 SERTAD3 POP5 KRT79 SLC35F6 NOTUM PDYN ASAP2 OR7A5 UCP3 HNRNPUL2 SZRD1 TRPC3 TAF7L KIR3DL1 AVP CHTOP DNHD1 DUOX2 GRM4 CYP11B2 CD5L ABCC3 FEM1A KLK11 PLCXD2 SHOX PTPRD PCDHA5 MTMR8 PPP1R15A SLC9A2 IQSEC1 TRIM24 MTRFR ANO9 RSPH6A RRH PRKCA STK10 RAB1A PRDM1 GYS1 GFRA4 ZNF408 CNOT2 KCTD3 COMT MYEOV HABP4 MUTYH DIPK1B MAP3K9 CYP2D6 OCEL1 OPRM1 CSF1 MTNR1A OSBP2 KRT31 DYRK1B CD33 PRM1 CEP83 SBNO1 BMP3 OSMR HEXA TRA2B YBX2 PLAAT2 RIC3 KLK4 MTERF2 SNX12 DGKE BDKRB1 SGCG LMNA NCR2 SRRM2 PRPF4 CACNG2 SH3BP1 TSPOAP1 SLC38A7 LCT CRCT1 AARSD1 SCNN1A FAM178B ICA1 OGFR GNAQ CNTN6 PIK3CB FAM222A LDLRAP1 ATF6B DRD3 ZFP64 TNF MAP2K3 TNNT2 PAN2 SRC FKBP15 KLK1 KLHL11 WNT10B ZBTB17 HPX DHRS12 COL1A1 TRPV4 PPP1R14D C1QB TOMM20 GSG1 ARTN TNFSF13 DAP CILP LILRA5 BRMS1L NPBWR1 PDGFB CASC3 STX7 TSHZ1 VENTX FUT7 GDAP2 SPCS3 ADM2 FCGR2C SGCD MAS1 PTTG2 LAMA3 CEACAM4 PER2 MAP4K3 DSC3 CHRM2 CIB3 ATP13A3 SLC22A8 EBP ANK1 ADIPOQ C2CD4C B4GALT1 GPR132 ATP5MK PSMB3 SACK1A LAMP1 PHIP PDLIM7 SH3GL2 LIPF CRTAP JUN ZNF445 DZIP1 NAA11 PBOV1 RS1 SHOX2 SSR1 INSL3

Column: 41419_2023_5788_MOESM3_ESM.txt--Unnamed_475
Caption: on five independent GBM expression datasets for all the human TFs [33] (Supplementary Table **S2**)  Supplementary Table S2
Genes (225): CD6 GUCA1B KRT10 DUS2 TMCC1 HCN2 SCAF11 TNFSF15 MYO1E PRSS50 TRADD GRM2 GLMP ATG10 KLK13 EFCC1 ACTN1 KCNC1 RARB EIF4E ITGB4 AP1B1 INPP4A HSPA12A PVALB DCAF4 ARHGDIG VDR APPBP2 SMOX CNPY4 NPHS1 LDB3 B4GALNT3 KBTBD6 PRKCB DHX16 EDAR OARD1 DPYSL3 PRLH GSTA1 RNF186 CDKL5 STXBP5L CLEC12B PSME2 SMCP PRRT1 PRKCE TNFSF4 CCDC38 ZBTB41 ATP6V0E1 WDR59 CLGN RB1CC1 OR7A5 SCTR SCYL3 MUC16 INO80E NFYB RUNX2 HIVEP2 ARAP3 RAF1 HRH4 ICA1 AP1G2 SMTNL2 EIF4E2 MCM3AP ADO ADORA1 GAS2L2 NTRK2 AGXT KLHDC3 MUC2 GIMAP5 NLRP12 CLDN18 CXCL17 POLD1 TSPAN9 RNASEH2B LOXL3 REXO1 ACVR1B SRSF7 YJU2B PCBP3 GABRA6 NKX3-1 NKD1 POLL CYP21A2 LCN1 GYPA TPO FOXI1 ANGEL2 DPP4 MTRFR TRA2B NHERF4 SEC61A2 TPD52L1 ASPH SLC6A4 IQCH MAS1 FBXO38 POU3F3 NAPSA CRHR1 ZBTB32 UBTF VWA7 HOXC8 TRAM2 ZNF717 KLC3 PTBP1 LMX1A GATA4 RUFY3 CXCR5 ZNF74 SERPINB11 CWF19L1 LONRF1 LSMEM2 PAWR TOX3 TBL1Y FCER2 VPS37A SQSTM1 DNMT3L RREB1 INSL4 COL3A1 SLC24A2 HACD4 SEL1L ZNF7 ASAH2B CAMSAP1 FAM135B CIAO1 CA7 TRIML1 NCR1 TCP11 EVC RABGAP1L ADAMTS2 ZCCHC3 CSNK1E BMP8A CCL22 LTN1 C16orf78 HRC EFNA2 CLEC1B PCDHA10 GUCA2B SEH1L COL6A1 PGK2 NXPE4 WIPF1 ZSCAN32 PDHX PPP3CC ABCG5 WIPI1 HNRNPDL DAPK2 MS4A3 FBXL20 NEU3 CCR3 MOSPD2 CCK SHANK2 ZAN MICAL2 NPB RBM12B COL7A1 ZNF821 PDS5B C5AR2 ZC3H12B TTC3 PRELID3B KIF15 MRPL17 PLXNB2 TRIO MYO1F RNF8 PRDM11 PAX9 CCNP NRG1 ADIRF MYOM3 TREM1 TOR4A TBX10 RSPH6A OR1J2 MAU2 MYO9B PCSK7 ABCD4 ZNF45 GARIN6 BPIFA1 ZNF112

Column: 41419_2023_5788_MOESM3_ESM.txt--Unnamed_476
Caption: on five independent GBM expression datasets for all the human TFs [33] (Supplementary Table **S2**)  Supplementary Table S2
Genes (220): HDAC6 DYRK1A RETREG2 PRG2 HMHB1 CAMSAP1 PLA2G5 KDELR1 YBX2 CD80 PCDH11X GNAT1 CAMK4 GAL ARHGEF4 SLC30A5 SLC22A16 HS3ST5 GCNT3 RBPMS GPR39 WDR64 PPP1R18 FLII ZNF524 TNS4 PRG3 OR52A1 DIP2C XDH MCM7 MYO7A LRRFIP1 C2 PTPN18 GAL3ST2 USP33 ATP5MJ KAZALD1 CCNP HIC2 WSCD2 NCBP3 CD40LG MAT1A ITIH4 IFNA6 FBXO32 PCYT1B HNRNPAB ALB PPIL2 MUC8 C4BPA TPST1 RNFT1 HRH2 PRB1 DLGAP2 ALKBH8 TMEM95 LOXL1 RAB20 SLC10A1 METTL18 SERPINA10 TSPAN32 SYNDIG1L BPIFA1 TIMP2 DOCK9 TMEM40 TGM3 IL3 GTF2A1 MAB21L4 SUPT20H GPAA1 ZBTB40 RRP15 CECR2 BIN1 ORC6 SLC39A5 KLHL31 HNF4A GRP UBA2 CCL22 THRAP3 RCN2 FAM186A MROH9 LILRA2 LMNA RASSF7 PDX1 ZNF830 KLK2 CYP11B2 URB1 ERI2 KLF12 GNAL FHDC1 CD4 TF NRG2 HMG20A GSTA3 LSM14B TEC CXCR3 SBNO2 MUC3B ATP2B1 NKIRAS1 CSHL1 TBKBP1 NOP2 NCR2 SCN3B CRYAA OR2H1 XPO6 FOXP3 PRDX4 JAK2 TSPYL1 MYBPC3 HTR7 LMTK1 VASN H1-7 BABAM1 RIPK1 LAMA1 OR2J2 ATAD1 TRPM5 DNAJB12 UPK3A S100A14 LAS1L SLC13A2 GGT1 GNG7 TPSG1 ACOXL SHC1 CCKBR SERP2 CCT3 SMC5 CGGBP1 BCL11A EVPL MIDEAS KIF7 TNFSF18 MAU2 ADAMTS2 PHF7 ZBTB35 SLC16A2 GCNA CFAP68 DNAJB14 TNFAIP2 PLAC1 SPON1 CTSK CIITA ENHO CNGA1 OGA PDIA4 BLTP1 SLC25A44 IFT122 TCL1A UACA C2CD5 BDKRB1 TGM2 RUNX2 UGT1A6 RARA IL19 SLC27A2 TMEM59L CCPG1 UTS2R MYD88 B3GALT1 ZCCHC14 ELK1 SLC17A9 CEACAM6 WNT2B FUT6 SPMAP2 GPR52 OR1G1 FAM110B SLIT1 ZNF30 IGF2BP3 PHF2 PRDM11 KLHL11 TMEM255A IL17B IGFALS RXFP3 ULBP3 HSPD1 TCF3 ROR2 RP2

Column: 41419_2023_5788_MOESM3_ESM.txt--Unnamed_477
Caption: on five independent GBM expression datasets for all the human TFs [33] (Supplementary Table **S2**)  Supplementary Table S2
Genes (225): USHBP1 CRYGC PIWIL1 CDHR5 UBE2N BOLL IGSF10 FRK GNG13 CHMP7 NAV3 AKAP8L SFRP5 UGT8 RNPEP EVX1 SPTBN5 TNFSF10 ASH2L CYP2A6 CYSTM1 PTPN23 SCN4A ABCD1 PTGDR2 SEMG1 ATOH8 TEX13A EXOC7 SLC1A7 ST6GALNAC1 STARD8 ZNF22 CARTPT MB PLEK C15orf62 SACK1A PDZD4 DLGAP4 SCT FZD5 SOCS3 TSR1 SIAH1 LIPF PHF7 SNRPG CCL1 HEXB SPINK5 SSX3 EPHB4 REPS2 ALOX12 RUNX1 UTP14A GPR15 ABTB2 KCNN4 SPMAP2 MTMR10 ZNF143 UNC13A MECOM SIGLEC7 RCVRN PRPF6 SMTNL2 INO80E RNGTT GNRHR PDPR RIMS1 AGPAT3 GLRB LOXL2 ILRUN RASSF1 CHST11 FGF5 COL2A1 PHOX2A RAB15 ARK2N DOK4 ITGA2B ZC3H15 ZNF565 RNF8 TMCC1 PUM3 EQTN KLK4 ASB1 GTF2E1 NOX1 PNMA3 SYNE2 PMM2 DDX23 ANO9 CIROZ ZKSCAN7 PADI3 PTK2B GAPVD1 RAB20 NUP98 SARDH WRN BCAN ADAM29 TNFSF8 CAPN2 S100A12 UBQLN2 ACTN1 ACSF3 SH2D5 ATAD2B C17orf100 ADAMTSL2 ARMC7 MTO1 PLA2G6 KRT9 SAMD4B ATP8B3 CD9 GUCA1A VCL DDOST CDH7 IL5 TSSK1B ITGA4 CACNA1F KCNC3 UBE2D2 MBD3L1 IFNB1 ADAM11 CD22 GNAO1 SLFN12 AVPR2 GFOD2 TFDP3 CACNA1G PAWR PRRG2 OBP2B B2M DDX3X LARP4 NACA2 WT1 KRT2 SEBOX SNTB1 GSR FERMT1 PRKCE NEUROD4 RAB3D A1CF HSPG2 C20orf141 MYBPH PIP CAMK2G NFASC MYOM3 ZNF700 RBM19 IGF1 SNPH KSR2 SCGB2A1 DGKE PIK3C2A SLTM PKD1 CD1E PPIG SFRP4 KLK5 KLC2 ZDHHC18 DNAJC4 RPS6KA5 EPM2AIP1 NGB NAGA BCAM ARHGEF17 NAF1 LY6G5C MADD BPIFB2 RAE1 FUT7 GOLT1B GGT1 PTGIS CAMTA1 MAPK8IP1 ESRP2 FOXE1 HMX1 MAGEA10 TUBA4A H1-4 A4GNT OTC ZNF300 GIPC1 OR3A2 CLDN9 CSRP2 CLEC1A ANKRD34A TOP2A ZNF586

Column: 41419_2023_5788_MOESM3_ESM.txt--Unnamed_478
Caption: on five independent GBM expression datasets for all the human TFs [33] (Supplementary Table **S2**)  Supplementary Table S2
Genes (219): SCNN1A NLRP3 TFR2 RPL37A DESI2 RBM17 POLL EXOC1 THRA GDAP1L1 CACNG5 ARVCF REG1B LHB AGPAT3 BPIFB1 LSM5 HAO2 AMHR2 TRIM8 SWAP70 ZNF34 ZNF221 S100A5 PIP VCAN GNAT1 SCGN KPLCE ASB14 HDAC7 SCYL3 ANXA9 CPLX2 IL13 KY BPIFA1 EIF4E SLC45A2 PGGHG PDLIM7 RNF39 TNFRSF14 CCT8L2 NECTIN2 SNAP91 P3H2 LPP TMEM140 DAPK3 GUCY2D APOC4 TUBB2A RAD52 AK2 PRG2 ARR3 SH3BP2 DUOX1 MYH11 DPP7 SFTPC PGK2 ULBP2 GTF2F1 NSD2 CTDSP1 RIPOR1 SLC5A2 TAS2R8 LIPF SCNN1B PTGER1 RBM39 GFI1B PHOX2A KLF17 UTRN ARID1A KIF22 SERPINE1 KALRN TP63 MACROH2A2 LOXL1 TTI1 UQCRQ INA TUB MEF2D TSN ICA1 MYH14 RELA ABR UTS2R MAP3K13 OR3A3 SARDH SYNM ABRAXAS2 SNRPD1 EFNA2 KCNA10 PMM2 SERPINB12 UBAP2L POLRMT RHOD NPC1L1 GDA KLRD1 KRT32 COLQ KIRREL1 UBE3A PTPRC RABGAP1L KLK4 FCN2 SPSB1 ZCCHC14 HSPB3 TTLL10 TEX261 DERL1 SUN1 EXT1 ATP6V1C2 MECOM MED17 ZNF8 AKR1A1 IL4 CHML RPN1 EZR FNDC8 ELK1 CSRNP3 C2orf68 CFLAR TMPRSS11D SLC12A6 EXTL1 ARSA CTNNA2 SMPX WNT1 EIF3H CPN1 GUCA1C CCDC85B SCO2 CCDC71 GPR84 PIM2 ATOH1 EDA HIF1AN GSK3A KCNK3 PDLIM1 XPNPEP2 ABCB11 MATCAP2 SLC6A5 KIF15 PDE3B RFX7 PNMT SYCN ACRV1 TSPOAP1 NPY2R NECTIN1 CKS2 CBX2 AGXT TIMCC CELA1 ZNF599 NADK BMX TMPRSS2 MAG TDP2 SLC1A2 SLC10A1 BAIAP2L2 ATP2B3 LIMK1 RBMXL2 PAXBP1 FUZ AIMP1 CHRM5 EXT2 FAM186B TFAP2C ZMYM5 PRODH2 GYS2 MAP3K10 RNASE1 EXOC3L4 PELP1 FA2H CCL21 NUBP1 KIN TGM6 NOS1AP CNOT2 MPPED2 SPATA3 PIK3C2B POU5F1B LYPD3

Column: 41419_2023_5788_MOESM3_ESM.txt--Unnamed_479
Caption: on five independent GBM expression datasets for all the human TFs [33] (Supplementary Table **S2**)  Supplementary Table S2
Genes (227): UBAP2L RPRD1A PPP1R2C H2AX TNXB RBM12B OR7A10 PILRA CDH3 MVP FUT3 MYO3A MDC1 SCN4A SPMAP2 ZNF569 IFNW1 NPR3 GNB3 VBP1 LHFPL2 CD5 ANGEL2 SERPINB10 OR4D2 GZMH GYPA MPDZ FXYD1 RBM5 UBE2G2 CASP10 ADH1A ADAMTSL2 OR2K2 HEXB ENG EPN1 DDX28 APLP2 DKKL1 ZNF184 BAG5 KCND3 CTNNA3 DLK2 PYGO1 GJD2 ZNF662 SF3B1 TRAT1 CD22 MS4A12 NR2F2 TPO DNAI1 MED27 VWA7 RAB2A PADI1 GNA14 RUFY2 CD79A HBM ACTN1 SLC8B1 MVB12B C10orf62 REG3A RANBP17 ZMYM4 PDZD2 ZNF45 SCNN1A GUCY2D FASLG HCN2 TAS2R16 ZBTB39 KANK2 ARL14 ADCY10 DDHD1 PCDH1 MYL3 MSH6 TRIM15 TFRC POLR3B NMD3 HEY1 SLC7A4 ZMYM3 FAM20B GABRA3 F2 IL17RA RAB3D UCHL1 SLC6A15 CROCC CHRNG HUS1B CAMSAP2 WFDC12 FOXD1 TXNL1 REPIN1 MAP7D1 HOMER3 ZBTB32 SNRNP40 ZNF609 KPNA6 ANKRD50 GGN C15orf62 GARIN3 CYTH1 ARHGAP28 CSH2 HBE1 SYT2 SUPV3L1 FAM13C LRFN4 PDE6G MTNR1A KLK11 GIMAP4 SOX12 EPHA8 CD70 BET1 RNF5 MOXD1 GIMAP6 PCK1 FOXA2 LMO3 MAN1C1 BTG3 ATP4B LRRC8B PDE3A TFCP2L1 DLEC1 EPM2A ZNF670 ARF3 TUBB1 KREMEN2 NETO1 PRPH2 CYP11A1 NPPB RRM1 ZNF764 SLC5A5 CCNB3 CIDEC SULT2B1 GABRQ TULP1 HS6ST2 TGFB1 MOB3B SEMA3F GAS2L2 KCNC3 DEF6 SPMIP3 CDK15 MELTF F12 WRN TCEAL3 KAT8 SLC4A2 ITGB4 RNASET2 RAB5A ANKRD60 PLG DESI2 INTS4 MOV10L1 MAP3K10 FBXL18 RLIG1 POU2AF2 CTLA4 MOGAT3 WDR17 BLTP3B S1PR4 NKD1 OPRM1 SEPTIN4 POLL SRSF1 ATP12A COL5A1 FCAR PCBP4 CNIH2 TMPRSS3 TRIOBP LSP1 KLK12 ATF7IP PHOX2B COL11A2 RBM47 GTF2A1 MUC3A PABPN1 MAPK11 ATXN2L STC1 AKAP13 OTC SUCLG1 RAB32 MLLT1 ZNF711 SOX6

Column: 41419_2023_5788_MOESM3_ESM.txt--Unnamed_480
Caption: on five independent GBM expression datasets for all the human TFs [33] (Supplementary Table **S2**)  Supplementary Table S2
Genes (225): SMCP PRKCQ SLC6A17 TM6SF2 CYLC2 CAMLG CUEDC2 HCRTR1 SPTBN4 NEDD4L SAMD4B YES1 BMP2 TNK1 ATP5MC2 CNGB3 DPY19L4 MSN SPPL2C SPAST HDAC5 PSD4 PAPPA2 IVNS1ABP ASIC3 KRT14 GUCY2F TNK2 MTMR10 GNL1 LTBP2 ABCB11 KDM4D TNFSF11 LPCAT4 GHSR SLC30A2 DCLK1 GIMAP5 VWA5B2 GLP2R PIGF DNAH17 MED14 NINJ2 MTRFR MACROH2A1 RIBC2 KCNH6 B3GNT8 CLCA2 DLL3 SCNN1A SP1 KRTAP4-6 TMPRSS4 SNX22 AQP6 CDH18 MATR3 SLC2A11 SNPH COBL SPINT1 ARIH1 PDLIM7 KCNS1 TXLNG LY6G6C ATXN3L LUZP4 CLDN10 SERPINB13 FXYD1 ULBP1 RAE1 SEMA7A PPP4R3B ALPG SCTR CBFA2T2 HPN ZNF335 IFNW1 CIB1 NRP1 ZDHHC24 ARAF KRT6B ASB14 IQSEC3 PCDHB1 DUSP8 REN PPP1R8 HP1BP3 PRR5 OGFR PAWR IGBP1 VAC14 VSIG4 IL10RA SOX3 NGF ICA1 CLDN19 GPRIN2 AMPD1 MS4A12 RRAGC VIP FNDC11 CD28 LIMK1 CPN1 ARPC3 OPA3 MARF1 MMP24 MTMR1 SFTPB ACTN1 CD79A FXYD3 MYO15A CRYZL1 CDK19 GGA1 PATJ IGSF9B CIMIP1 PRKCZ RSU1 GZMK MTG1 CAPN15 CACNG4 MTTP TACR2 GCG CACTIN AFG2B OR3A2 VGLL1 MBNL2 ATP10B ACP5 ADAM11 ATP6V1D ANKLE2 EDA GIT1 ASPH GMFG SLC16A10 ZNF74 TRIM10 PRODH LILRB3 SON PIM2 OSGIN1 C9orf50 TMPRSS5 PCGF2 PYY PDE1B EPN1 ZFHX2 ASCC3 NUP62 DDX23 SGPL1 SP110 HSPB7 PGPEP1 PDIK1L FBP2 SLC16A1 AUNIP COG7 SSTR1 VPS37C LPP SPAG8 DUOX1 TEX15 MRRF TRNT1 MAP4K3 DRAM1 ATRNL1 POMC FBXO10 RDH8 OVOL2 GUK1 ITGA9 DNAH3 OR51E2 LY96 ZC3H15 TFDP3 H1-7 TMX4 H1-3 AGRN CFB ALOX12 MID2 HLA-F USH1G C8A B4GALT2 RBPMS SMARCD2 CRNN MAPK15 RGS12 FASN ZBTB40 HID1 MEIOB TUBGCP2

Column: 41419_2023_5788_MOESM3_ESM.txt--Unnamed_481
Caption: on five independent GBM expression datasets for all the human TFs [33] (Supplementary Table **S2**)  Supplementary Table S2
Genes (223): GTF2B MOV10L1 PITX3 RDH11 SLC22A13 ARHGEF2 KIF3C SNAP25 B4GALNT1 DVL3 EPHB1 KCNN3 FGF18 VIPR1 PRDX4 CTDSP2 SMO HNRNPM ZNF561 RPL13 MDH1 ZSWIM9 SERPIND1 HCRTR2 SQSTM1 NMB PSMA1 TBCD FBLN1 ZNF804A MAPK10 QTGAL GIMAP5 CYTH1 ARAF KAT6B VWA7 CD300LB PLEKHG6 IGFALS HMHB1 THPO FBXO24 OR1D2 RRM1 SPTAN1 SRCAP NOS1 CALHM1 IFITM3 POU3F1 CALML3 PLXNA2 ALDOB CCDC172 PRKACG FERD3L CFAP74 AMELX USP13 KIAA0513 CD84 ALDH4A1 MYO3A USH1C SYN3 FSTL1 NCR2 ANKRD60 TUBB1 TAF6L CBFA2T2 CCDC87 RASGRP1 NRBP1 CCT2 GP2 UPK1A PTK6 FCAR PAPOLG SPRN ZNF221 PSG6 KCNK7 THAP10 GKN2 TMEM190 CXCR5 STON1 SLC43A1 SNTB1 FZR1 SPRR1B MORF4L1 ADA SMG7 REG3A GARIN4 SERHL2 AGFG2 NOL12 KIAA1755 ZIC3 YJU2 REV1 TSPYL4 CASZ1 IGSF8 MYO15B UCP1 SMTNL2 ENPP3 SYNGR1 TFF2 RTBDN ZBTB33 POLN CD79A SNX2 ZXDB KLHL11 NEUROG2 TNFRSF9 PLPPR2 ADAM7 TXNL1 ALOX5 KRT33A OR1A2 SCEL OR12D2 LTF NUP155 IDUA LITAF PADI1 GPR15LG SHH SEC14L5 NECAB3 RHD NDOR1 PAX3 PAWR OBSCN IGSF21 HTR7 KRT17 NR6A1 IL13 PHF2 CXCL17 BOK LRRC59 LIMK1 KDM6B FAM178B TRMT1 NPFF CAMTA1 P2RX1 PLIN4 EMC10 LRRN2 PDLIM3 SOX9 RHO BRI3 ZAN GLIPR1 OPRL1 HROB HTR1B SYDE1 RAB11FIP3 PAX8 CSRP3 NTN4 C1S MLN TNFSF10 PIGC CRYBG2 RMND5A FAM76B POU5F1B CABLES1 PRRG3 RNF112 SLC13A2 SPMIP3 USP2 STC2 RSRC2 ZC3H7B OCIAD2 DDX31 TEX30 LZTS1 TSHB ABCC8 LRP10 ZNF407 PGGT1B IL17C TOMM20 COQ8A PROKR2 UTP18 DAP PDCD2 PTBP1 FUT2 SLC16A3 FOXN2 CDC42EP4 H1-5 ASRGL1 WFDC2 DAG1 SRPK1 AP3B2

Column: 41419_2023_5788_MOESM3_ESM.txt--Unnamed_482
Caption: on five independent GBM expression datasets for all the human TFs [33] (Supplementary Table **S2**)  Supplementary Table S2
Genes (217): ADCY1 FUT6 GPRASP1 CTAG2 SFI1 CLDN19 SERPINA6 KYNU CCN4 P2RX6 PKLR LIFR BTG4 CROCC P2RX4 ZBTB22 ANO9 KCNA3 SH3BP1 SFTPC KRT6B LEF1 NOLC1 HABP2 IQGAP1 FURIN IL37 SIGLEC7 SRSF7 IL21R PAGE1 STK32C SYN2 GJA8 RHBDL1 LIMK2 APOBEC3C TRA2A SP100 RASSF7 LUM CAPN11 SCRT1 CEP97 USP12 NR1H2 SLC39A3 PHYHIP POMGNT2 MORC2 UPK3B MMP11 FLRT1 MTHFR MTHFS OOEP RNF215 ARL4D LSM2 C6orf58 PRDX6 ABHD5 SLC17A3 ZSCAN32 TAP2 SYT13 CHCT1 KRT82 HTR4 PDE4C SGCD DCAF1 CHRNA2 BTG3 MYOZ1 AVPR1A IFNA14 ACTN3 CCS CBARP SNCG RAB8A TRERF1 GMCL1 UPB1 PLXND1 RIPK4 IRF2BP2 NTAN1 SCT TOM1 CSTL1 DAZAP2 SURF2 ZNF771 CREBZF E2F4 ARF4 CPEB3 ORMDL1 FGF3 SLC12A6 PRF1 EIF3M FUT3 H1-6 MAP3K10 CACNG1 NEUROD6 AKR1E2 FCER2 SNAPC1 SMC4 CYP3A43 GALNT8 BMP15 RBMXL2 RABGAP1 IL24 DOK4 OGFR HLA-E IL22 NTN3 RPL14 SPMIP9 SLC17A9 OSGIN1 TNFSF8 OXGR1 ABCC12 EPM2A POLG2 PRSS2 CUL7 PIAS1 OR10H2 UPK3A LRRC8B ARMCX4 PICALM CRIPT CRYGC RSPH6A TUT1 PSG9 EIF4G2 BSPRY WNT11 BUB1 OBSL1 XPNPEP2 RIOK3 PSMC6 KHSRP C6orf62 NTSR1 SPRR2G NOVA2 MPDU1 CSRNP2 SKAP2 CNTNAP5 KLK3 FGFBP1 BPIFA1 VSNL1 CDH23 SFTPB SLC25A21 TOX PPP1R14D PRRG3 DAB2 TP63 MOGAT3 PCDHB13 SEMA4A TSTD2 SKIC3 ZZEF1 IKZF5 NEDD9 PTGES2 ZNF112 PPAN CD40LG MVK CCDC61 ZNF629 PLEKHG3 TCL1A APOBR CCIN HLA-DQB1 GHRL SERPINA4 ASAH2B XYLB PLCL2 CDK3 SCGB1D1 THTPA TGM3 OPALIN CALML3 TRIP4 KRT9 LGI1 RPL38 XPO1 GART TTPA ACCS LILRA1 DKKL1 PRNP

Column: 41419_2023_5788_MOESM3_ESM.txt--Unnamed_483
Caption: on five independent GBM expression datasets for all the human TFs [33] (Supplementary Table **S2**)  Supplementary Table S2
Genes (212): OR7A5 PTPRCAP CCND1 CD22 PLA2G1B WWOX UCHL5 SURF6 SPTB CD79A ILK CADPS GCNT4 GAD1 DLGAP1 KLHL35 KIF17 VGLL1 BTRC EDNRA SERPINB7 PLOD3 MMP19 GALNT8 UCP3 CST9 SERPINB13 MMP20 IZUMO4 MYH9 STPG4 KCNE1 DDX56 RALA LPIN3 TNMD HMGB2 LDHB ATP1B3 PDPR FZD1 CTAG2 RUFY1 PCDHA6 AASDH ADAM11 UCN2 LRCH1 GH2 CLIC1 FOXP3 KRT34 TTC38 KIAA0513 TRIM8 PAXX NFAM1 LACRT ASXL1 GPR4 CEMP1 FSHR SERPINA7 ACOX1 VWA3B KIT VAMP1 SLC39A6 GFRA4 KCNG4 BEX4 ARSL LTV1 SRC PCDHGC4 KAZALD1 FAM107B COQ7 TAPBP TCL1A GLP1R ATF2 DPF1 FUT7 RPL19 DFFB ZNF276 ZFP69B NR1I2 GNG7 IL17A KRT32 MUSK AQP6 RGS12 ANGPT2 IL5RA PELP1 SPATA32 RPL26L1 NKAIN1 NEU3 ZFPL1 OSMR HAUS8 MAGEB4 MEP1B PTGDR2 MTA1 ENTPD7 PPP2R5C DUSP26 DGKB MED17 FCN1 CCDC120 CCR6 GYPA TSPYL2 DOP1A TRIM38 RSPH6A MAST2 DDX23 ZNF287 PTK2 TTBK2 ATP4A HAP1 TSPYL6 SPDEF ENPP7 INO80D NUP107 SNAPC4 PMS1 TGS1 KRT84 TGFB1 NHERF4 PRPF18 LDB3 CBFB SMPDL3B ODAM PAFAH2 RIPK4 C2CD3 LYVE1 STX10 CLEC1A TRPC5 TH RHCG SYNGAP1 GRIN2A LMBR1L NAPSA KCNK16 FNDC11 SGCG DIAPH1 IFNA7 TBX10 ARL13B PPIA TTC39A P2RY2 MYRF PTGIR VARS1 POLN FUOM LY75 PRKD1 CUL4B QKI ELL CEACAM1 HRAS SRGN TESPA1 IDH1 PCDHA10 EGLN2 PMEL SCGB2A2 MT1G ZNF80 ADAM29 SPTLC1 PTPRU MISP NCR2 C6orf141 BLVRB DNAAF1 FSCN1 MEX3A NPDC1 SLIT3 SLC7A1 MFSD12 PKP4 EPB41L5 MAVS RPL23A GRWD1 DRC5 INF2 NDP ATP10A

Column: 41419_2023_5788_MOESM3_ESM.txt--Unnamed_484
Caption: on five independent GBM expression datasets for all the human TFs [33] (Supplementary Table **S2**)  Supplementary Table S2
Genes (217): PSMD12 FGB FEM1C GGT1 HAS1 RSBN1 ABCB5 SLC18A2 SNTB1 WDR62 RNF13 ACSBG2 DLEC1 LRFN5 PLAAT2 CTSG SPMAP2 RARG ZNF101 RIMS3 PDGFRB LPCAT1 PRMT8 PPP1R16B UNC45A RSPH6A ST13 SERPINA2 PGC FGF17 SHANK3 TMEM108 CPNE6 DTNA NUTM1 RUSC2 NAT1 SFTPC TBK1 KRT83 CASC3 TULP2 SMOC2 IER3IP1 NRL RPS6KL1 PVR HBZ SLC19A1 NOS1 RARB SPN KCNH6 TEX13B PCYT1A ARHGEF16 MVK RBM34 CNPY4 CD244 SYCE1 CYP21A2 MAP3K8 RXFP3 AMN KIF2A TEKT1 PON1 PPP1R2C PAPOLB TMEM190 BCLAF1 OPRD1 NME5 PKLR SLC25A10 AK1 CA5A SYNCRIP P2RY11 PRB3 ACAP1 FAM174B DENND3 ZNF837 ARAF ATE1 LCAT LHX5 MMP11 KRT35 OR10C1 RXRA PCK2 ERP29 LCP1 CORO7 SEMG1 DEFA4 WNT10B GNRHR CALCA TBC1D22B SIX2 TRMT1 SERP2 ARFGAP2 PRR14L MAU2 FUT7 HMX2 MMP26 KCNJ1 GPR32 HNRNPUL1 NCR3 IGFALS NUSAP1 CDH15 SPMIP9 GPR6 OCA2 MAP3K14 SHB FLVCR2 GPX4 GNAZ CUEDC2 IL17RC LNPEP DPYSL4 INHA KRT76 TYW3 MMP1 ZC3H3 AFF2 TMED8 ZNF585A GABRP PFDN6 FCN2 CRYBG2 SCAMP2 NLGN1 LYZ HHLA1 RGS12 RNF32 CYP3A7 SPACA3 PCDHGA11 KSR1 GSTT4 ABHD17B PRKCI DHX9 NXF1 MYCT1 ELMO2 FBP2 PTGIS PLA2G2E SERPINE1 ASB16 PRMT1 CELF2 SLC22A6 MFSD12 TFF3 TNR EXPH5 ZNF606 BNC2 SPATA16 CDK15 SLF2 PBXIP1 FBLN5 GYPA APOA1 LCN1 CSNK1A1 CYB5R1 NECTIN4 NOL4 PGPEP1 KCNQ3 KLHL13 FGF18 KRAS ZBTB14 HEY1 PKDREJ TSNARE1 RPS6KA5 ADRA2B GOSR1 BPIFB6 BTRC RTL8A DDR1 SERPINB10 TAF4 HEBP1 GDAP2 CLDN9 IL17A LGALS14 ELF2 SIT1 ST8SIA4 DOCK3 GFRA4 LOXL1 KIR2DL2 CELA3A

Column: 41419_2023_5788_MOESM3_ESM.txt--Unnamed_485
Caption: on five independent GBM expression datasets for all the human TFs [33] (Supplementary Table **S2**)  Supplementary Table S2
Genes (208): NPFFR1 PVALB OXT LPA SOX12 TMEM127 THSD4 FATE1 TBX18 NEU3 ASMT TIAL1 RNF186 BRME1 PHLPP2 TEX13A BMP10 SKAP1 FAM117B SOX21 SBF2 MGP GSDMC ALDH1A2 SERPINB5 ATP6V0C CDC25C HCRTR1 MTMR1 RNF40 EMX1 SEMG2 ITGB3 AMHR2 USHBP1 AMBN ZNF224 SMARCA5 PSTPIP2 PRSS55 SMARCA2 MOSPD1 SCRT1 TMED5 SLC12A9 GRN CCKAR NAPRT CUX2 SOAT1 MNMIP1 PKLR CPD PLIN1 POR DAPK3 C4orf46 DTD1 PIAS1 ELN L1CAM HSP90AB1 DNAJC9 CRTC1 MLLT1 NIPAL4 APOOL TRA2A POU2AF2 FHIP1A ARSJ LHB EMP3 TMC2 FBXO44 ZNF2 SFXN1 STAU1 RUNX2 GPM6A H2AX C15orf62 P3H3 AXIN2 DPYD RAB3D TTR MYADM KIR2DL5A FAM110B KRTAP1-5 UBQLN3 FAM171A2 NUP98 AVP ZSCAN32 HNF4A ZNF443 FAM124B DEPDC1 ADAM22 YWHAB PPFIA3 KIAA0040 PRSS3 AVPR2 POLR1C SLC5A5 GRIN1 MYL3 PRTN3 KLHL11 INSL3 MAN2B1 TRIM31 REEP1 RLIM HTR7 SYPL1 APOL5 WFDC2 FAM222B CDON CACNA1S ELL3 PNLIPRP1 FAM174B ERLIN1 FGF21 TMED7 EML2 FAM149A MMP11 CEACAM7 RRM2 PDE4C SYMPK KASH5 PTPN22 TECTA TRA NPM1 SRD5A2 SLC7A8 PPIP5K2 EIF3E PKP3 TMEM63A PRKAB2 GP9 AKR1A1 ACOT7 DAPK2 PDCD1 CEACAM1 SLC22A8 RXFP3 SIGLEC6 AMN ADAM8 SV2B NRXN3 TAF5 DBF4B TIMP1 H1-7 CPSF6 NEK10 TBKBP1 SH3BGRL2 INTS5 ZNF565 PTPRC CDK5RAP1 TMED9 PHYHIP ZC3H11A MAPK11 MMP8 MUC5AC FOXA2 PAIP1 SIDT2 CLDN16 RPAP3 STAR LMOD2 GGT6 CPED1 PAEP KRT37 BPIFA3 CHERP SRPK1 TTLL10 FLII PCNX3 WDR59 BOK TINCR SERPIND1 TXNDC5 NTHL1 ERN2 IKZF1 PLIN4 CSHL1 NUP85

Column: 41419_2023_5788_MOESM3_ESM.txt--Unnamed_486
Caption: on five independent GBM expression datasets for all the human TFs [33] (Supplementary Table **S2**)  Supplementary Table S2
Genes (219): BARHL1 GTF2H1 DYNC1LI1 NADSYN1 RGS7BP TKTL1 MTA2 SFSWAP LFNG DYNLT1 LIPE CCN5 MVB12B B4GALNT4 SIRT5 CCDC87 FGF23 SYCN ABCC12 RHOF TTC4 COL11A2 TECTA PRDM9 EIF5B TCN2 HMGXB3 COG2 AQP10 FRMD8 ITGA2B CD6 IQCN PHKA2 CLDN23 ENAH CHRNA4 SPOCD1 KRT4 NCOA2 ZNF426 NUDC UGT2B17 DNAJC18 FAM114A1 DSCC1 HEXA DNAJC6 ACAP1 SLC22A24 CIROZ CAPN7 BICD2 APOA1 NFATC1 AGTR2 CT83 SLC25A28 CCDC15 KEAP1 ASB13 CASKIN1 SASS6 ARMC6 ZCCHC4 TMEM169 NOD1 LOXL3 MAPK8IP3 ZFX GJD3 SLC10A2 COL6A1 VN1R5 OR51I2 RMND5B TRERF1 PRRX2 SYT5 CDT1 CA1 NR4A2 CPNE6 RLN3 CTSH SLC25A41 SERPINA2 ALPP APOA4 SACK1C TIMP2 KCNK4 ZNF287 CCDC32 SART3 RTBDN GATA1 GJA8 KCNA7 ARHGAP44 ADAMTS10 TEK PRSS27 TRMT112 LRP1 MUSK RAB27B EEF1AKMT3 P2RY4 MANBA IL36R TFR2 LRP4 TPSG1 DDX23 CYP11B2 C11orf86 APOA5 AMBN BPGM NKAIN3 PATJ SMPX MPO SAMD4B IL4 TXNDC2 DNAH3 HCRTR2 TEX11 SLC13A2 SLC26A1 PXMP4 MAP4K1 MRAP FER1L5 ATP2A1 NEUROD4 SERPINB8 KCNQ3 CD79B TEX13B GPR32 DYRK1B MELK RNASEH2B S100A12 MANEA KLF6 YWHAG ACTB SLA KPNB1 SNTG2 SERPINA5 CA5B HERPUD1 MED13 LRRC8E RELN FRS2 FUT9 PDPK1 SHFL OR8D1 SMARCA2 SEMA7A KLHL11 RNF167 MTARC1 SPAG11B CRYGA PDE6A ATAD5 TNFAIP2 PPFIA3 PRICKLE3 LIPH HCRT ADAMTS9 SCGB3A1 TAF11 SLC6A2 PES1 ARHGAP33 UGGT1 CYP3A43 SPINK13 HOMER1 SOX14 ATP6V0A1 GRM6 JUND BPIFA1 ABCG4 CCL16 SAXO6 CYP2A6 ZDHHC22 ADAM12 HROB CEACAM1 SPAST ADAP2 TRPA1 FOXD3 TARS1 SPP2 CDX1 CTTNBP2 FGF19 ANGPTL4 NRL MBD2 KIF1B KYAT1 HBP1 FSD1 NECTIN1

Column: 41419_2023_5788_MOESM3_ESM.txt--Unnamed_487
Caption: on five independent GBM expression datasets for all the human TFs [33] (Supplementary Table **S2**)  Supplementary Table S2
Genes (224): ATOH1 HTR3B NAA50 PLA2G3 TERT ENDOG AKR1E2 MPL SLC5A1 PI4KA ZNF24 PGR PBDC1 NKX3-1 PER3 ABCF2 ILDR1 MPIG6B HCFC1 MCHR1 SLC13A2 ATP5MJ HES2 EIF4A3 NCR1 ERVW-1 ITGA9 AP1M2 UBE2G1 HEXB SGCD KCNQ5 GPR45 FAM149B1 RAB25 CXCR3 DHFR FGF5 PCDH1 SLC35D2 TLCD3B LACRT ZNF384 BTBD8 S100A5 CLK1 PLAAT2 PRDM2 DERA DCST1 SERPINA4 TNPO2 CEACAM1 ING2 FKBP1A TRIM58 NEUROD6 TGM6 TCP11 DYNLT2 EPHA8 BLVRA PKLR SLC7A10 LONP1 SLC22A11 MYOF CYP11A1 SPATA31H1 MAP3K10 PDE6G ATP6V0E1 RANBP1 MED17 NR6A1 EFCAB5 COQ7 IL15RA KRT40 SCNN1G IQCF5 CNIH3 DHRS7C ASIC1 NKAIN1 MFAP2 B4GALNT3 TBC1D2 RS1 GRK1 ZNF235 C1D CD7 HIC2 CHMP1B GNA11 KIAA0319 BTF3L4 CYP1A2 ULK4 SPATA16 TMEM40 SPSB3 ZNF507 PCDH8 AKAP8 KLHL25 WNT11 RSPO1 NPR3 AGTR2 ZNHIT3 YWHAH EVPL SLC16A5 NTF3 PLCH1 APC2 ARHGEF11 SERPIND1 SNTB2 GPR39 SGIP1 TBC1D9B PRB1 PSG3 TAOK2 PRRG3 KLHL31 GRIN2D XYLT2 PAK4 RHOG CCDC70 GARIN3 GPR55 BSND TRPC5 HAO1 TRERF1 KCNE1 RREB1 CARF BBIP1 PRKACG HS3ST4 KCNA7 SRPK1 CCDC60 SLC19A1 HOXD3 OGFOD3 TM2D1 GSE1 PHYKPL METTL3 CALCOCO1 DNAJC12 ICAM5 DPP3 CORIN TMEM267 DENND2A SLC7A4 SSR1 C4BPB SERPINC1 MTMR8 SPATA3 AIP APOBEC2 NBEAL2 SHANK1 H2AC15 CRYAA LRRN2 DLGAP4 LPAR4 PNLIP DEF6 CACNG5 ARF1 LUZP4 PRKCH KRT6B RARS2 HNRNPDL ZNF343 PNRC1 EEPD1 ATP2B3 NHERF1 VN1R1 LYZL6 SOX2 CACNA1C WHR1 GK OR7A10 TGS1 CNTFR CA3 LRTM1 ESRRG SMO TMEM95 NLRP10 ZNF614 PAX7 TM4SF4 TRIM47 CNKSR1 TPSG1 PCF11 CD6 MCC CPNE6 DMC1 SYMPK ACAA2 FRMD4A SLC6A7 CBARP ATG5

Column: 41419_2023_5788_MOESM3_ESM.txt--Unnamed_488
Caption: on five independent GBM expression datasets for all the human TFs [33] (Supplementary Table **S2**)  Supplementary Table S2
Genes (222): SERPINB4 ADAM19 NRIP3 USP24 NEU3 RAX MS4A2 LECT2 JAK3 DEGS1 GPX2 SMARCA5 GNRHR SLITRK2 ASCL3 GRK1 HP1BP3 RBM4B NUP98 UNC93A CAMKK1 CRNN FBRS TOP3B PDE6A SLC1A6 ENTPD3 CYP2C9 SNRPD1 BBS10 ZNF775 AMER3 UPB1 RAD54L PDPK1 PDK2 ZBP1 FLII SLC17A3 METTL27 RYR1 TSPAN1 USP29 ABCC6 ODAD1 INSL6 CA4 DHFR RRP9 SKIC2 DNAJB13 SRCAP FARP2 UBE2L6 TNNT1 HMGN5 NKX3-1 DNASE2B HRH3 C1orf210 ZNF696 RPL38 WDR83 AMPD1 VPS39 SLC25A10 RNGTT ST6GALNAC4 KRT3 HERC1 RALYL PSMC3IP NUBP1 ICAM3 SLC18A2 B4GALNT3 CSNK1G2 PRKCG EIF5B N4BP2L1 IFNB1 GOLGA7B FBXO42 UBE2J1 HFE OR51B4 NHERF2 NAALADL1 ZBTB10 HNF4A BFAR C20orf204 MKRN1 RGS16 C16orf82 PPP3R2 VAMP1 TTYH2 RNF43 TRMT1 ITSN2 ARTN UBE3A TLE6 CTSC HCRTR1 PLEKHF1 SLC9A2 HBZ UBAP2 ATP8B3 DCSTAMP KRT75 FGF6 NPAS2 SLC27A1 PNLIPRP1 RND2 PRLH ODF1 LRRFIP2 ADD1 NUAK1 KRT73 WNT3 ARHGAP15 CXCR3 URB1 ZNF614 CARD14 PHF11 VWA5B2 SERPINB10 WNT5A CEACAM3 PADI3 LYPD3 HHLA1 TAF12 HES2 AKAP8 PHF7 LTA KRT10 NRL ZNF506 CAPN9 TAF8 CXCL9 AMN COL18A1 VAMP3 MUC5AC TCEAL1 SPEM2 CRISPLD2 RAB8A CLDN18 TP73 OR2S2 SLC5A10 CDHR2 MARCO ZNF592 C16orf78 DOCK6 AICDA ARHGDIA BRWD3 RAD9A ZNF598 POLD3 ADAM12 PCDHGC4 TUBB1 REG3A ACSL4 KCNS1 PSTPIP1 PITPNM3 ZNF444 ABCC3 ANO9 CCL21 SSBP1 OR1A1 SFTA2 MROH2B SRGN PRLR SET GREB1L CD8B ZNF468 MUC8 TRMT44 SLC4A9 CPO ZNF236 PRDM1 KCNC3 SART3 MED26 NRIP1 PER2 ADRB1 SLC39A5 SCGB1D1 ANAPC1 PRSS33 KLK4 SUPV3L1 TMPO MAGEA1 RAB30 PRRG2 TTC13 TPM4 C2orf69 SFT2D2 DLL4 PRKG2

Column: 41419_2023_5788_MOESM3_ESM.txt--Unnamed_489
Caption: on five independent GBM expression datasets for all the human TFs [33] (Supplementary Table **S2**)  Supplementary Table S2
Genes (213): CYP4F12 TLR8 NCOR2 RBM4B TSHB LY6G6C PRLH OPRK1 SYNJ2 RPL23 ASB14 TNR SYT15 SERINC1 COX7B VAMP1 SLC35A2 NANOS2 PDIA5 CLMB CLIP2 SLC22A2 HDHD5 DNAJA4 C11orf16 PDCL CASP10 NOTCH3 TCF7 CYB5R4 IVNS1ABP DUSP11 ADAM29 CCL21 IRF7 PCSK6 GRHL1 KIZ ZNF710 UPK1A AHCTF1 CYP21A2 NF1 OPRM1 ZNF25 ANO2 MYO18B PEX16 CD46 CEACAM19 L1CAM GRIN1 EIF4A3 UBL4A NIBAN1 TNXB SV2B FBXL19 MS4A5 MEX3D PSKH1 CD14 ISG20L2 B3GNT4 TSPAN32 WNT4 CAPN6 PPP1R37 CDK5R1 PMEL C10orf62 HERC4 AMMECR1 ICAM1 PFKFB3 CAVIN2 MAN1A2 LY6E EEA1 H1-1 EPO VBP1 CELF4 RPGRIP1L CA11 KCNA10 SLC22A6 GRK2 FUT2 KRT71 SLTM SBNO2 CAV2 WIPF1 RALA MUC5B KCNH1 PCDHAC1 FOXM1 NRAS EPCIP PNMA1 AVPR2 PCDHGC5 H4C7 SERPINB13 GRB7 SLC26A1 PBXIP1 USP12 RIC3 ST8SIA2 SOAT2 RNF169 ATF6B PGAP4 PSG3 PAX9 MAP3K19 PTP4A1 SEMA6C PITX3 TMCC2 TBCC ITGB1BP2 SH3RF2 SLC4A5 FGFBP1 MAGEC1 WDR87 LRRFIP1 THUMPD2 IQCB1 GDA PLAAT2 TRMT61A PON1 NRG1 MMP7 REM1 SPRR2B ANGPTL4 GHRL ADCY1 COX6B2 SUB1 AVP TBC1D8 BIRC7 UNC93B1 PSG6 ENTREP1 LEP HRC ZSWIM9 KRTAP5-9 CHD1 SMCO1 FLT3 DDN DDX25 CPB2 PLSCR2 NOL3 LIM2 DAZAP2 IFT81 MLLT1 ESRRB CD1B IFNLR1 PREPL B4GALNT2 COL17A1 GUCA1C TMPRSS12 CXXC4 SCNN1B GPR35 VN1R2 SLC26A6 BARHL1 DLK2 ETF1 PRSS27 SFTPA2 PTGIR ZDHHC17 INPP5J NLRP2 FSCN3 CEP57 BTRC MAK16 TARDBP MED24 ARHGAP1 BAZ2A UCP3 SLC13A2 SART1 RARG ZMPSTE24 SLC2A9 CCDC85B COL6A2 ARL15 SPNS3 PDCD2 GHRHR NFKBIL1 EIF2AK3 SGCG

Column: 41419_2023_5788_MOESM3_ESM.txt--Unnamed_490
Caption: on five independent GBM expression datasets for all the human TFs [33] (Supplementary Table **S2**)  Supplementary Table S2
Genes (208): RPS19 GRIK3 B4GALT6 ULBP3 AGPS CYTH2 IRF4 ZBP1 AMN1 FSTL5 TAS2R7 BEX1 POU5F1B RBM15B TMEM88 DRC5 WSCD2 KCND3 MUC4 PTPRA ANKRD24 CPAMD8 LUC7L2 TM7SF2 SOCS3 MAP3K2 TFAP2D PDLIM7 APBA1 WNT11 SNORC KRT73 SLC30A3 MTHFD2L PSG9 BCL3 SP140L FLT3 PLA2G6 ADARB2 RAB1A PCDHA5 OGT RBM5 MYL11 COIL PTH2 LY9 LAT2 FNDC11 ZNF710 FAM3D EVPL RPL10 BTF3 NLRP3 EEIG1 SLC5A8 NAPSA CRX KLK2 RASSF7 TFF2 CCDC82 B4GALT1 NETO1 ACTN1 RNF151 DLX6 SPRN LSM5 SUV39H1 SETDB1 NOL11 MEOX1 BZW1 TAF6L MS4A4A SAG SDHAF4 MTMR8 H2BC14 MDGA1 SLC25A42 DOHH TIMM17A ZSWIM9 MED14 SV2A MTNAP1 CEP250 TJP2 KCNC4 DGAT2 GTPBP3 EXOSC9 AAK1 IGFBP4 RASSF9 INSL6 TMEM63A AKAP1 S100G MRPL2 EXT2 AMZ1 GDF15 PEAK1 ANKRD55 L3MBTL1 MED23 STBD1 LETM1 LSM3 CLEC4E INTS7 SPAM1 SC5D SGSH HRG HCRT GGPS1 IRS4 THBD TTC22 DUSP21 GNG13 CHCHD6 TBCD PROC CALR3 WNT6 SORT1 HSD17B11 SPDEF TTN IL5RA SFTPC SLC19A1 EPHA6 WNT1 OGFRL1 AGXT SRRT MUC2 KRT4 SLAMF8 NSD2 GRIN1 FKBP8 PML SLC22A11 APOL2 LPCAT4 BARHL1 PRR3 SPATA16 EPCAM SOX5 CNGB3 POP5 AMPD3 TERT NOS1 SH2D1A CITED2 PCDHGC4 TEDDM1 UTS2R PPM1E PCNX3 ST6GAL1 MICAL2 LAD1 SAP18 ADAMTSL5 COX11 PPP1R3F MOV10 MAP3K8 SNTB2 SFTPD SLBP TEAD3 S1PR5 NR5A2 TBL1Y TMPRSS2 RAB33A ADCY9 ITGA9 RXYLT1 RAB3D URB2 USP34 ETV1 LGALS13 PRDM11 MYH14 CREB3L4 SEMG1 RRP1 SLC2A4 SPTB HAO2 POU2AF1 INA PCOLCE

Column: 41419_2023_5788_MOESM3_ESM.txt--Unnamed_491
Caption: on five independent GBM expression datasets for all the human TFs [33] (Supplementary Table **S2**)  Supplementary Table S2
Genes (215): GRPR PIK3C2G KIAA0513 TMEM121 ERVFRD-1 PHYHIPL ODF4 CARMIL2 CDC25A ARRB2 SNRPD2 RCVRN SPP2 NTF3 PPFIA4 GFPT1 ADGRD2 EIF3J NDST3 TFAM ZNF507 NUTM1 ATP2C2 ZKSCAN5 EIF3M GSTK1 KRT31 PANX2 HCK NR1H3 TXNDC9 EIF3B TSPO STUM ZBTB24 PAN2 PHF8 DNAH3 NES SLC43A1 NR2F6 FSCB SLC25A42 PKP3 TRAM1 ADAM28 ARID3A KANSL3 CD79A C1orf105 PLA2G3 SLC38A6 CAPRIN1 SLC22A6 MAPK1 BCL3 LAMA1 LALBA PLCE1 MRPS17 FSCN2 MED23 KEL NOS1 EVPL PAX8 ZNF184 PAK6 ALB KIF12 LGALS14 PRRX2 CDH23 TNPO2 ARHGDIA ELK1 CLDN18 ZC4H2 ABCD1 SLC12A3 TEX264 IL17C GFRA4 PRSS2 LYPD3 FNDC9 SFTPD RHBDL1 SLC26A3 POU3F1 MSN MYH8 TFPI SGCG BMP1 EMX1 ACP2 NAP1L3 ANKRD6 KCNN4 DMRTA2 MUC4 REXO1 UCHL5 CCDC7 TM4SF1 MLN MAST2 PTPN1 DVL2 CYP17A1 XPNPEP2 GNPAT KANSL1 CDC27 PTCH1 MTSS2 PEAK1 PLA2G2D EPN3 CPNE2 WNT10B ADM2 CNGA1 NXPH1 GPR15 THRSP CCNB2 PNLIPRP2 SLC19A3 CCT3 HOMER1 XCR1 GABPB1 MAN2B1 STAT2 USP46 MRFAP1 RETNLB FUT7 DEFB132 SERPINA9 CCDC60 GPC4 ARAP1 CA5A HOXB1 IVL ACVR1B GLYATL1 KCNQ4 FAM110B SNRPA1 SREK1IP1 PRDM9 RPS21 TMPRSS4 PKLR PPIC CASQ2 FXR2 ARK2N TNNT2 PHGDH LYZL4 SEMA6C ARHGAP29 F11R SLC26A1 LCN2 BAAT SFTPC LXN BRF1 ZBTB14 ACTL7A CACNB3 ANKRD12 KCNC2 MSH4 KRT85 PRM1 HCFC1R1 RGMB DCAF7 GPX2 HS3ST4 POU5F2 HIPK3 TUB TRIM66 SNED1 RGS14 EML3 GRTP1 H2AC15 C7orf33 CDC42BPB UNC45A OR7C1 TSSK2 CACNB1 LRP6 VDAC3 MTRFR CTTNBP2 SGCD ARHGEF10L C9orf50 WDR55 AOX1 ADAT3 NACC1 NFATC2IP SERPINA4
